Paper: PMC8120435
Gene lists read by software from the paper's tables and supplementary files (Rummagene). Names were converted to human gene symbols, whatever the organism studied; row order is not kept.

Column: Table_4.docx-0-Gene
Caption: non-severe and severe cohort, which provides a list of 38 significantly differentially expressed proteins (**Supplementary Table 4**)  List of DEPs altered in COVID-19 severe vs. non-severe  Click here for additional data file
Genes (37): A2M AGT APCS APOA2 APOB APOM AZGP1 BCHE C4B C8A CA1 CD14 CD44 CFD CFI CFP ECM1 FBLN1 FGG GPX3 IGFBP2 IGFBP3 LCP1 LILRA3 LPA PI16 S100A8 SEMG2 SERPINA3 SERPINA4 SERPINA6 SERPINA7 SERPIND1 SERPINF1 SERPING1 SPTBN1 TPM4

Column: Table_3.docx-0-Gene
Caption: are shown in Figure 1I. The list of 27 dysregulated proteins is provided in **Supplementary Table 3**  List of DEPs altered in COVID-19 positive vs. negative  Click here for additional data file
Genes (26): A2M CA2 CPB2 FCGBP FCGR3A FGG GPX3 HPR HRG ICAM1 IGFBP3 KRT1 KRT10 KRT16 KRT2 KRT9 LILRA3 LYVE1 MIF PFN1 PI16 S100A8 SAA4 SEMG2 SERPIND1 VWF
